Source: Rummagene, which extracts columns of genes from supplementary tables. Genes are given as human symbols even where the study used another organism, and not in the table's order.

Genes (1952): AAAS AACS AAMP ABCB6 ABCB8 ABCC10 ABCC3 ABCD4 ABCF3 ABCG1 ABHD11 ABHD16A ABTB1 ACAA1 ACAD11 ACAD8 ACAD9 ACADVL ACCS ACHE ACP2 ACP5 ACTB ACTG1 ACTMAP ACTR10 ACTR1B ACTR3 ACVR2B ACY1 ADA ADA2 ADAM10 ADAM17 ADAM8 ADAR ADCK5 ADCY4 ADD1 ADGRD1 ADGRE2 ADGRE5 ADHFE1 ADM AFTPH AGER AHCY AIF1 AIMP1 AK2 AKAP8L AKNA AKR1B1 AKR1C1 AKT1 AKT2 ALAD ALAS2 ALDH16A1 ALDH3A1 ALDH3A2 ALDH3B1 ALDOA ALG9 ALPK1 ALS2CL AMD1 AMDHD2 AMT AMZ2 ANAPC4 ANAPC5 ANKRD11 ANKRD13D ANKRD28 ANKRD54 ANKS3 ANKZF1 ANXA4 ANXA5 ANXA6 AP1G1 AP1G2 AP3D1 AP5Z1 APBA3 APBB3 APEH APEX1 APOBR APOL3 APTX AQP3 AQR ARAF ARAP1 ARAP3 ARF1 ARF5 ARFGAP1 ARFRP1 ARGLU1 ARHGAP26 ARHGAP27 ARHGAP30 ARHGAP32 ARHGAP4 ARHGAP45 ARHGAP9 ARHGDIA ARHGEF1 ARHGEF40 ARID1A ARID5A ARL16 ARL2 ARL6IP4 ARL8A ARMH1 ARPC3 ARRDC1 ASAH1 ASCC2 ASL ASPSCR1 ASTE1 ASXL1 ATAD3A ATAD3B ATAT1 ATF3 ATG13 ATG16L1 ATG16L2 ATG3 ATG4B ATG4D ATG9A ATOSB ATP13A1 ATP13A2 ATP5F1D ATP5MC1 ATP5PO ATP6AP2 ATP6V0B ATP6V1B2 ATPAF2 ATR ATRX ATXN2L ATXN7L2 AUP1 B2M B4GALT3 BAIAP3 BAP1 BAX BAZ2A BBS1 BCKDHA BCKDK BCL2L11 BCL3 BCLAF1 BCO2 BCS1L BDH2 BECN1 BEST1 BHLHE40 BID BIN2 BIRC2 BIRC3 BLTP2 BLVRB BMAL1 BMI1 BOLA3 BRAF BRAT1 BRD2 BRD9 BRMS1 BRPF1 BSDC1 BTBD3 BTF3 BTN3A1 BTN3A2 BTN3A3 BUD23 C1D C1orf159 C1orf174 C1orf35 C22orf42 C6orf136 C8G C8orf33 C8orf58 C9orf72 CACNA2D3 CACNA2D4 CALCOCO1 CALM3 CAMKK1 CANT1 CAPG CAPN1 CAPN10 CAPN2 CAPRIN2 CARD19 CARD8 CARD9 CARS1 CARS2 CASC3 CASP1 CASP2 CASP4 CATSPERG CBLB CC2D1B CCAR2 CCDC14 CCDC157 CCDC159 CCDC24 CCDC57 CCDC82 CCDC88A CCDC88B CCDC90B CCHCR1 CCL4L2 CCNDBP1 CCNK CCNL2 CCS CCT8 CD151 CD163 CD164 CD22 CD247 CD274 CD300A CD36 CD37 CD46 CD55 CD74 CD82 CD9 CDC23 CDC37 CDC40 CDC42SE1 CDCA2 CDIPT CDK10 CDK11A CDK16 CDK2 CDK20 CDK4 CDK5RAP3 CENATAC CENPT CENPX CEP164 CEP170 CEP83 CEP95 CEPT1 CERS2 CERT1 CETN2 CFAP119 CFAP20 CFAP298 CFAP410 CFB CFP CHCHD5 CHCHD7 CHD2 CHD4 CHD6 CHD8 CHID1 CHKB CHMP2A CHTOP CIAO1 CIAO3 CIRBP CIZ1 CLCN3 CLCN7 CLEC12A CLEC16A CLEC2D CLEC7A CLK1 CLK2 CLK3 CLK4 CLMN CLN3 CLPP CLPTM1L CLUH CNBP CNDP2 CNOT3 CNPPD1 CNST CNTROB COASY COG2 COG4 COL7A1 COLEC12 COMMD3 COMMD4 COMMD7 COMTD1 COP1 COPA COPG1 COPS3 COPS5 COPS6 COQ6 COQ8A COQ8B CORO1A COX4I1 COX7C CPLANE1 CPNE1 CPNE3 CPSF1 CPSF7 CPT1B CRBN CREB3 CREB3L4 CREBRF CREBZF CRELD1 CRIP1 CRIP2 CRTC2 CRYAB CSF1R CSF3 CSF3R CSK CSNK1D CSNK1G2 CSNK2A1 CSNK2B CSRP1 CSTPP1 CTC1 CTCF CTDNEP1 CTNNB1 CTPS1 CTSA CTU2 CUEDC1 CUL9 CUTA CWC15 CWC25 CXCL2 CXCL3 CXXC1 CYB5A CYB5D1 CYB5R1 CYBA CYP1A1 CYP27A1 CYP3A5 CYP4V2 CYP51A1 CYTH2 CYTH4 DALRD3 DAP3 DAPK1 DARS2 DAXX DAZAP2 DBNL DCAF11 DCAF13 DCAF15 DCTN1 DCTN2 DCUN1D4 DCXR DDAH2 DDB2 DDIT3 DDX11 DDX17 DDX23 DDX24 DDX27 DDX39A DDX39B DDX3X DDX3Y DDX41 DDX46 DDX47 DDX5 DDX52 DDX55 DECR2 DEDD DEF8 DENND1C DENND2D DENND4B DENND5A DENND6B DERL2 DERL3 DET1 DGAT1 DGCR2 DGCR8 DGKA DGKZ DHPS DHRS1 DHRS12 DHRS4L2 DHX37 DHX38 DHX57 DHX8 DHX9 DKC1 DLG1 DMAP1 DNAJA3 DNAJB12 DNAJB2 DNAJC11 DNAJC2 DNAJC4 DNASE1 DNHD1 DNMT1 DOCK2 DOCK8 DPF2 DPH1 DPH7 DPM2 DPP3 DPP7 DPP9 DPY19L3 DRAP1 DRC12 DRC4 DRG2 DUS1L DUS3L DVL1 DVL2 DVL3 DXO DYNC1H1 DYNC1I2 DYNC1LI1 DYNLL1 DZIP3 E2F4 E4F1 ECH1 ECHDC2 ECI2 ECM1 ECSIT EDC4 EED EEF1A1 EEF1D EEF2KMT EFTUD2 EGLN2 EGR2 EIF1 EIF2A EIF2B4 EIF2B5 EIF3B EIF3D EIF3G EIF3M EIF4A1 EIF4A2 EIF4G1 EIF4G2 EIF5 EIF5A EIF6 ELAC2 ELMO2 ELMOD3 ELOB ELOVL1 ELP5 EMD EMG1 EML2 EML3 ENDOV ENO2 ENOSF1 EOGT EPB41L2 EPB41L3 EPC1 EPHA1 EPS8 EPSTI1 ERCC3 ERICH1 ERLIN1 ERLIN2 ESPL1 ESYT1 ETHE1 EWSR1 EXOC3 EXOC7 EXOSC2 EXOSC8 EXOSC9 EZH2 F11R F12 FADS3 FAF2 FAH FAHD2A FAM133B FAM219B FAM3A FAM50A FAM76B FAN1 FARSA FASTK FASTKD4 FBL FBXL6 FBXO7 FBXO9 FBXW5 FCAR FCER2 FCGR2B FCGRT FCHSD1 FCSK FDX2 FES FGD3 FGFR1 FHIP2B FIBP FKBP2 FLAD1 FLII FLNA FLNB FLOT1 FMNL1 FN1 FOLR3 FSAF1 FTH1 FTSJ1 FTSJ3 FURIN FUS FXR1 FXYD1 FXYD5 FXYD6 FZR1 G6PC3 GABARAPL1 GADD45B GAK GALE GALK1 GALT GAPDH GBA1 GBA2 GBGT1 GBP1 GBP2 GBP3 GBP5 GCA GCDH GCH1 GDI2 GET4 GFUS GGA2 GGA3 GGH GGT1 GIT1 GLG1 GLYCTK GLYR1 GMFG GMIP GMPPA GMPPB GMPR2 GNAS GNB2 GNL3 GNLY GNPTG GON4L GORASP1 GPAA1 GPAT3 GPAT4 GPATCH2L GPATCH4 GPD2 GPS1 GPS2 GRINA GRK2 GRN GRSF1 GSAP GSDMD GSS GSTK1 GSTP1 GSTZ1 GTF2F1 GTF2H2 GTF2H2C GTF2H4 GTF3C1 GTF3C2 GTPBP2 GTPBP4 GUK1 H2AZ1 H3-3B HAAO HACL2 HADH HADHA HARS1 HARS2 HAT1 HAUS5 HAUS7 HAX1 HCFC1R1 HDAC1 HDAC10 HDAC3 HDAC6 HDAC7 HDAC8 HDLBP HECTD3 HEMK1 HERPUD1 HEXA HEXD HGS HIRIP3 HK1 HLA-A HLA-B HLA-C HLA-DMA HLA-DQB1 HLA-F HMBS HMG20B HMGA1 HMGN1 HMGN2 HMGXB3 HNRNPA1 HNRNPC HNRNPH1 HNRNPH3 HNRNPL HNRNPLL HNRNPM HNRNPU HOOK2 HPS4 HRAS HSD17B4 HSDL1 HSF1 HSH2D HSP90B1 HSPA8 HSPA9 HSPE1 HSPH1 HTRA2 HTT HYOU1 IARS1 IBTK ICAM3 ICOSLG IDH3A IDH3B IDI1 IFFO1 IFI30 IFI44 IFRD2 IFT122 IFT43 IFT88 IGF2R IKBKB IL12A IL18BP IL1B IL2RG IL31RA IL32 ILF2 ILF3 ILK ILKAP IMP4 IMPDH2 ING4 INO80E INPPL1 INTS11 INTS3 INTS6 INTS6L INTS8 INVS IPO4 IRAG2 IRF3 IRF5 IRF7 IRF9 ISCU ITFG2 ITGA2B ITGA5 ITGAD ITGAX ITGB1BP1 ITIH4 ITPRID2 ITSN2 IZUMO4 JAK1 JAML JMJD8 JTB KANK1 KANSL2 KAT6B KATNB1 KATNBL1 KCNAB2 KCNN4 KCTD7 KDM2B KDM3A KDM5B KDM5C KDM5D KHDC4 KIF22 KIZ KLF6 KLHDC2 KLHDC4 KLHL21 KLHL6 KLRD1 KLRK1 KMT2E KMT5C KRI1 KRIT1 KRT8 KRTCAP2 KTN1 L3MBTL1 L3MBTL2 LAIR1 LAMB2 LAMP1 LAT LCK LCN2 LDAH LDHD LDLRAP1 LEMD3 LFNG LGALS1 LGALS9 LIG3 LILRA1 LILRB1 LILRB2 LILRB3 LILRB5 LIMD2 LIME1 LIMS2 LIN37 LLGL1 LMBR1L LMF2 LMLN LMNA LOC102724159 LONP1 LPCAT3 LPCAT4 LRCH4 LRP1 LRP8 LRRC41 LRRC46 LSM7 LSS LST1 LTA4H LTBR LUC7L LYPLA2 LZTFL1 LZTR1 MAD2L2 MAEA MAF1 MAGED2 MAGIX MAGOHB MAN2A2 MAN2B1 MAN2C1 MANBA MAP2K2 MAP2K7 MAP3K1 MAP3K14 MAP3K7 MAP4K1 MAP4K2 MAPK8IP3 MAPKBP1 MARCHF6 MARF1 MARS1 MAST2 MAT2A MAT2B MATR3 MAU2 MBD1 MBD6 MBNL2 MBP MCM3AP MCM7 MCM9 MCOLN1 MCRIP1 MCRIP2 MCRS1 MDP1 MECR MED1 MED12 MED13L MED15 MED17 MED23 MED25 MED8 MEI1 MEN1 METTL17 METTL22 METTL23 METTL25B METTL2B METTL3 MFF MFSD2A MFSD2B MFSD8 MGAT4B MIB2 MICAL1 MICALL2 MICU2 MIF4GD MIIP MINK1 MITD1 MKNK2 MKRN1 MLF2 MLKL MLST8 MLX MLXIP MMAB MMP19 MMS19 MOB2 MOCS2 MOGS MOK MORF4L1 MOSPD3 MOV10 MPDU1 MPHOSPH8 MPPE1 MPV17 MRNIP MROH1 MRPL2 MRPL20 MRPL28 MRPL4 MRPL52 MRPL55 MRPS18A MRPS22 MRPS24 MRRF MSH5 MSL1 MSL3 MSRB1 MSTO1 MT1E MT1H MT2A MTA1 MTA2 MTCH1 MTF2 MTG1 MTHFD1 MTHFR MTMR11 MTO1 MTX1 MUS81 MUTYH MVD MYBBP1A MYD88 MYEOV MYL6 MYL6B MYO15B MYO18A MYO1F MYO1G MYO7A MYO7B MYO9B MYSM1 NAA10 NAA25 NAA40 NAALADL1 NACA NADSYN1 NAGK NAGPA NAPA NAPRT NARF NARS1 NAT9 NBPF12 NBPF14 NBPF26 NBPF9 NCAPG2 NCAPH2 NCF1 NCF4 NCK1 NCKIPSD NCLN NCOR2 NDEL1 NDUFA10 NDUFAF7 NDUFB10 NDUFS2 NDUFS3 NDUFS7 NDUFV1 NECAP1 NECAP2 NEDD1 NEIL1 NEK8 NEK9 NELFCD NELFE NEMF NEURL4 NF1 NFE2L1 NFKB2 NFKBIA NFKBID NGDN NGLY1 NICN1 NIP7 NISCH NIT1 NIT2 NKG7 NKIRAS2 NKTR NLRC5 NME3 NME4 NMRK1 NNT NOL11 NOL8 NONO NOP16 NOP2 NOP53 NOP56 NOSIP NPC1 NPEPPS NPHP3 NPHP4 NPIPB4 NPR2 NPRL2 NR1H2 NR1H3 NR2C1 NR2C2 NR2C2AP NR3C1 NR4A2 NSD1 NSMAF NSMCE1 NSUN5 NT5C NT5DC2 NUBP2 NUCB1 NUCLEOLIN NUDT17 NUDT5 NUDT8 NUMA1 NUP160 NUP54 NUP62 NUP85 NUP88 NXF1 OAZ1 OAZ2 OCEL1 OGFOD2 OGG1 OGT ORC2 ORMDL1 OS9 OSBPL2 OSGEP OST4 OTUB1 OTUD5 OXA1L OXSM P2RX1 P2RX4 P2RX7 P3H1 P4HTM PA2G4 PABPC1 PABPC4 PADI2 PAF1 PAN2 PAPOLG PARP1 PARP10 PARP9 PAXX PCBP2 PCCB PCK2 PCSK7 PCYT1A PCYT2 PDCD2L PDCD6 PDE1B PDE4A PDE4DIP PDGFC PDHB PDPR PDXDC1 PDZD11 PER1 PER3 PFAS PFDN5 PFKL PFKM PGAP1 PGAP3 PGGHG PHAF1 PHB2 PHC1 PHF1 PHF19 PHF21A PHGDH PHIP PHKG2 PHLDB1 PHPT1 PI4KA PIAS3 PICK1 PIDD1 PIGA PIGH PIGO PIGQ PIGS PIGT PIH1D1 PIK3R5 PILRB PIN1 PINK1 PIP4K2C PIP4P1 PIP5KL1 PISD PITPNM1 PITRM1 PKD2 PKN1 PLA2G4B PLAGL1 PLCD1 PLD2 PLD3 PLEKHA1 PLEKHG3 PLEKHG4 PLEKHJ1 PLEKHM2 PLEKHN1 PLK2 PLK3 PLOD3 PLPBP PLPP5 PLSCR1 PLSCR3 PLXNB2 PML PMM1 PMM2 PMPCA PNISR PNKP PNP PNPLA2 PNPLA6 PNPLA7 PNPO PNPT1 POFUT2 POGZ POLD1 POLE3 POLG POLK POLL POLM POLR1C POLR2E POLR2G POLR2I POLR3C POLR3GL POMT1 POMT2 POMZP3 POP5 POR PORCN PPFIBP2 PPIA PPIE PPIL2 PPM1F PPM1M PPME1 PPOX PPP1CA PPP1R12C PPP1R16A PPP1R35 PPP1R8 PPP2R1B PPP2R2D PPP4C PPP5C PPT1 PQBP1 PRAM1 PREB PREX1 PRG2 PRKAG1 PRKAG2 PRKCSH PRMT2 PRMT5 PRP4K PRPF31 PRPF39 PRR14 PRRC2A PSD4 PSMA1 PSMA4 PSMB10 PSMB4 PSMB8 PSMB9 PSMC3IP PSMC4 PSMC5 PSMD10 PSMD11 PSMD12 PSMD13 PSMD2 PSMD4 PSMD8 PSME1 PSME2 PTBP1 PTCD3 PTGES2 PTMA PTPN18 PTPN6 PTPRO PTTG1 PWWP3A PXN QARS1 QKI QRICH1 QTRT1 R3HCC1 RAB24 RAB34 RAB37 RAB3IP RAB4B RAB7B RABEPK RABGGTA RABGGTB RABL6 RACK1 RAD23A RAD50 RAD51D RAD52 RAD54L2 RAD9A RALGDS RAN RANBP1 RANBP3 RANGRF RAPGEF3 RASAL1 RASAL3 RASGRP2 RASGRP4 RASSF4 RASSF7 RAVER1 RBBP7 RBCK1 RBM25 RBM3 RBM39 RBM41 RBM45 RBM5 RBM6 RBM8A RBMX RC3H2 RCHY1 REC8 RELA RELB RELL2 RELT RENBP REPS1 RETREG2 REV1 REX1BD RFC5 RGL2 RGP1 RGS1 RGS12 RGS2 RHBDF2 RHOC RHOT2 RIOK1 RIOK3 RIPOR1 RMC1 RMND5B RMP64 RNASEH2A RNASEH2B RNASEH2C RNASEK RND1 RNF103 RNF123 RNF126 RNF167 RNF19A RNF213 RNF214 RNF220 RNF40 RNH1 RNPC3 RNPEPL1 ROMO1 RPAIN RPAP1 RPGR RPL10 RPL10A RPL11 RPL13 RPL13A RPL14 RPL15 RPL17 RPL18 RPL18A RPL19 RPL23 RPL27 RPL28 RPL3 RPL30 RPL31 RPL37A RPL38 RPL4 RPL7A RPL8 RPL9 RPLP0 RPLP1 RPP21 RPP30 RPRD1A RPS10 RPS11 RPS13 RPS15 RPS15A RPS16 RPS17 RPS18 RPS2 RPS20 RPS23 RPS24 RPS26 RPS27 RPS27A RPS27L RPS28 RPS3 RPS4X RPS6KB1 RPS6KB2 RPS7 RPS9 RRAS RREB1 RRP12 RRP8 RSRC2 RSRP1 RTF2 RTTN RUSC1 RUVBL2 RWDD2B S100A13 SAFB SAMD4A SAMD9L SAMHD1 SAMSN1 SAP30BP SART1 SASS6 SAT2 SBF1 SCAMP2 SCARB2 SCARF1 SCNN1D SCYL1 SEC13 SEC14L1 SEC14L2 SEC23A SEC23B SEC24C SEC31B SELENOM SELENOS SEPTIN7 SERAC1 SETD4 SETD5 SETD6 SETMAR SF3B1 SFI1 SFT2D1 SGK1 SGSM2 SGSM3 SH3BP2 SH3TC1 SHFL SHISA5 SHKBP1 SHMT2 SHPRH SIDT2 SIGLEC10 SIGMAR1 SIPA1L1 SIRPB2 SIRT2 SIRT6 SIRT7 SKIC2 SKIL SLAIN2 SLC10A3 SLC11A1 SLC12A4 SLC16A3 SLC17A9 SLC20A1 SLC25A1 SLC25A11 SLC25A3 SLC25A37 SLC25A39 SLC26A6 SLC29A1 SLC2A3 SLC2A6 SLC33A1 SLC33A2 SLC35A5 SLC35B1 SLC35H1 SLC38A7 SLC39A9 SLC3A2 SLC41A3 SLC43A2 SLC44A1 SLC44A2 SLC4A1 SLC4A2 SLC52A2 SLC5A6 SLC75A1 SLC9A6 SLU7 SMARCB1 SMARCC2 SMARCD3 SMARCE1 SMOX SMPD4 SMTN SMYD2 SNAP23 SNRNP25 SNRNP48 SNRPA1 SNRPE SNX15 SNX16 SNX17 SNX27 SPACA6 SPAG4 SPAG5 SPAG7 SPATA20 SPATA7 SPECC1L SPG7 SPHK1 SPINT2 SPP1 SPRYD3 SPSB3 SPTAN1 SRA1 SREK1 SRP14 SRRM1 SRRM2 SRSF1 SRSF4 SRSF5 SRSF7 SSB SSBP4 SSH3 SSR2 SSR4 SSRP1 ST3GAL1 ST3GAL5 STAB1 STARD10 STARD3 STARD3NL STARD5 STAT2 STAT5B STAT6 STIL STING1 STK11 STK16 STK40 STOML2 STRADA STRIP1 STRN4 STUB1 STX10 STX16 STX18 STX4 STXBP2 SUGP2 SULF2 SUN1 SUN2 SUPT6H SUPT7L SYMPK SYNE1 SYNE3 SYTL3 SYVN1 SZT2 TAB3 TACO1 TAF1C TAF1D TAF6 TAFAZZIN TAMM41 TAP1 TAPBPL TARDBP TATDN1 TBC1D10A TBC1D20 TBC1D25 TBCA TBCE TBK1 TBL3 TCAIM TCEAL4 TCF25 TCF3 TCF4 TCIRG1 TCOF1 TDG TECR TEFM TEPSIN TERF2 TFEC TFPI TGFBI TGOLN2 THADA THAP7 THBS1 THEMIS2 THOC1 THOC5 THOC6 THOP1 TIAL1 TIMCC TIMM10B TIMM17B TIMM21 TINF2 TJAP1 TJP2 TKFC TKT TMC6 TMC8 TMED9 TMEM106A TMEM107 TMEM120A TMEM138 TMEM141 TMEM147 TMEM150A TMEM161A TMEM168 TMEM175 TMEM176A TMEM185A TMEM191C TMEM205 TMEM208 TMEM218 TMEM222 TMEM234 TMEM259 TMEM33 TMEM41B TMEM79 TMEM80 TMEM94 TMSB4X TMTC4 TMUB2 TMX2 TNFAIP2 TNFAIP3 TNFRSF10B TNFRSF14 TNFRSF25 TNFRSF4 TNRC6A TNS1 TNS2 TNS3 TOM1 TOP3B TOX4 TPCN1 TPM1 TPM3 TPM4 TPP1 TPP2 TPR TRA2A TRABD TRAF3IP3 TRAPPC11 TRAPPC2L TRAPPC4 TRAPPC6B TREX1 TRIM21 TRIM22 TRIM27 TRIM28 TRIM33 TRIM66 TRIM69 TRIP10 TRIP6 TRMT1 TRMT112 TRMT13 TRMT2B TRMT6 TRNAU1AP TRPM7 TRPT1 TSC1 TSC2 TSEN2 TSEN34 TSFM TSLIG2 TSPAN17 TSPAN31 TSPAN32 TSPAN4 TSPYL2 TSTD1 TTC14 TTC3 TTC31 TTC8 TTLL3 TUBA1A TUBA1B TUBB6 TUBGCP4 TUBGCP6 TXNDC12 TXNIP TXNRD2 TYMP TYROBP U2AF1 U2AF1L4 UAP1L1 UBA5 UBA52 UBE2D3 UBE2Q1 UBE2V1 UBE3A UBL5 UBQLN1 UBR1 UBXN1 UBXN11 UBXN4 UBXN6 UCK1 UCKL1 UFD1 UGP2 UHMK1 ULK2 ULK3 UNC119 UNC13D UNC45A UNC50 UPF1 UQCRC1 URM1 UROD USB1 USE1 USF2 USP11 USP14 USP15 USP16 USP21 USP34 USP39 USP42 USP5 VAMP1 VARS1 VCP VDAC2 VILL VIM VMA12 VNN2 VPS13D VPS16 VPS26C VPS28 VPS33B VPS37A VPS39 VPS51 VPS52 VWA5A VWA7 WAC WBP1 WDFY4 WDR11 WDR12 WDR13 WDR19 WDR24 WDR45 WDR46 WDR55 WDR6 WDR70 WDR73 WDR74 WDR83 WDR90 WHR1 WRAP53 WWP2 XAB2 XBP1 XPNPEP1 XPO1 XPOT XRCC1 YBX3 YDJC YIF1A YIF1B YIPF3 YJU2B YWHAB ZBTB17 ZBTB21 ZC3H11A ZC3H14 ZC3H18 ZCCHC8 ZDHHC12 ZDHHC13 ZDHHC5 ZFAND1 ZFAND2B ZFC3H1 ZFP69B ZFPL1 ZFYVE19 ZFYVE26 ZG16B ZGPAT ZKSCAN1 ZMIZ2 ZMYM2 ZMYM5 ZNF12 ZNF160 ZNF181 ZNF226 ZNF232 ZNF248 ZNF266 ZNF276 ZNF3 ZNF317 ZNF333 ZNF34 ZNF383 ZNF385A ZNF419 ZNF438 ZNF446 ZNF506 ZNF517 ZNF577 ZNF593 ZNF598 ZNF649 ZNF655 ZNF692 ZNF7 ZNF76 ZNF789 ZNG1A ZNG1F ZSCAN21 ZSCAN25 ZSWIM7 ZSWIM8 ZYX ZZZ3
Column: 41375_2024_2249_MOESM4_ESM.xlsx-Table_S6_VI_RI_rMATS_JCEC-Unnamed_1

Genes (1949): AAAS AACS AAMP ABCB6 ABCB8 ABCC10 ABCC3 ABCD4 ABCF3 ABCG1 ABHD11 ABHD16A ABTB1 ACAA1 ACAD11 ACAD8 ACAD9 ACADVL ACCS ACHE ACP2 ACP5 ACTB ACTG1 ACTMAP ACTR10 ACTR1B ACTR3 ACVR2B ACY1 ADA ADA2 ADAM10 ADAM17 ADAM8 ADAR ADCK5 ADCY4 ADD1 ADGRD1 ADGRE2 ADGRE5 ADHFE1 ADM AFTPH AGER AHCY AIF1 AIMP1 AK2 AKAP8L AKNA AKR1B1 AKR1C1 AKT1 AKT2 ALAD ALAS2 ALDH16A1 ALDH3A1 ALDH3A2 ALDH3B1 ALDOA ALG9 ALPK1 ALS2CL AMD1 AMDHD2 AMT AMZ2 ANAPC4 ANAPC5 ANKRD11 ANKRD13D ANKRD28 ANKRD54 ANKS3 ANKZF1 ANXA4 ANXA5 ANXA6 AP1G1 AP1G2 AP3D1 AP5Z1 APBA3 APBB3 APEH APEX1 APOBR APOL3 APTX AQP3 AQR ARAF ARAP1 ARAP3 ARF1 ARF5 ARFGAP1 ARFRP1 ARGLU1 ARHGAP26 ARHGAP27 ARHGAP30 ARHGAP32 ARHGAP4 ARHGAP45 ARHGAP9 ARHGDIA ARHGEF1 ARHGEF40 ARID1A ARID5A ARL16 ARL2 ARL6IP4 ARL8A ARMH1 ARPC3 ARRDC1 ASAH1 ASCC2 ASL ASPSCR1 ASTE1 ASXL1 ATAD3A ATAD3B ATAT1 ATF3 ATG13 ATG16L1 ATG16L2 ATG3 ATG4B ATG4D ATG9A ATOSB ATP13A1 ATP13A2 ATP5F1D ATP5MC1 ATP5PO ATP6AP2 ATP6V0B ATP6V1B2 ATPAF2 ATR ATRX ATXN2L ATXN7L2 AUP1 B2M B4GALT3 BAIAP3 BAP1 BAX BAZ2A BBS1 BCKDHA BCKDK BCL2L11 BCL3 BCLAF1 BCO2 BCS1L BDH2 BECN1 BEST1 BHLHE40 BID BIN2 BIRC2 BIRC3 BLTP2 BLVRB BMAL1 BMI1 BOLA3 BRAF BRAT1 BRD2 BRD9 BRMS1 BRPF1 BSDC1 BTBD3 BTF3 BTN3A1 BTN3A2 BTN3A3 BUD23 C1D C1orf159 C1orf174 C1orf35 C22orf42 C6orf136 C8G C8orf33 C8orf58 C9orf72 CACNA2D3 CACNA2D4 CALCOCO1 CALM3 CAMKK1 CANT1 CAPG CAPN1 CAPN10 CAPN2 CAPRIN2 CARD19 CARD8 CARD9 CARS1 CARS2 CASC3 CASP1 CASP2 CASP4 CATSPERG CBLB CC2D1B CCAR2 CCDC14 CCDC157 CCDC159 CCDC24 CCDC57 CCDC82 CCDC88A CCDC88B CCDC90B CCHCR1 CCL4L2 CCNDBP1 CCNK CCNL2 CCS CCT8 CD151 CD163 CD164 CD22 CD247 CD274 CD300A CD36 CD37 CD46 CD55 CD74 CD82 CD9 CDC23 CDC37 CDC40 CDC42SE1 CDCA2 CDIPT CDK10 CDK11A CDK16 CDK2 CDK20 CDK4 CDK5RAP3 CENATAC CENPT CENPX CEP164 CEP170 CEP83 CEP95 CEPT1 CERS2 CERT1 CETN2 CFAP119 CFAP20 CFAP298 CFAP410 CFB CFP CHCHD5 CHCHD7 CHD2 CHD4 CHD6 CHD8 CHID1 CHKB CHMP2A CHTOP CIAO1 CIAO3 CIRBP CIZ1 CLCN3 CLCN7 CLEC12A CLEC16A CLEC2D CLEC7A CLK1 CLK2 CLK3 CLK4 CLMN CLN3 CLPP CLPTM1L CLUH CNBP CNDP2 CNOT3 CNPPD1 CNST CNTROB COASY COG2 COG4 COL7A1 COLEC12 COMMD3 COMMD4 COMMD7 COMTD1 COP1 COPA COPG1 COPS3 COPS5 COPS6 COQ6 COQ8A COQ8B CORO1A COX4I1 COX7C CPLANE1 CPNE1 CPNE3 CPSF1 CPSF7 CPT1B CRBN CREB3 CREB3L4 CREBRF CREBZF CRELD1 CRIP1 CRIP2 CRTC2 CRYAB CSF1R CSF3 CSF3R CSK CSNK1D CSNK1G2 CSNK2A1 CSNK2B CSRP1 CSTPP1 CTC1 CTCF CTDNEP1 CTNNB1 CTPS1 CTSA CTU2 CUEDC1 CUL9 CUTA CWC15 CWC25 CXCL2 CXCL3 CXXC1 CYB5A CYB5D1 CYB5R1 CYBA CYP1A1 CYP27A1 CYP3A5 CYP4V2 CYP51A1 CYTH2 CYTH4 DALRD3 DAP3 DAPK1 DARS2 DAXX DAZAP2 DBNL DCAF11 DCAF13 DCAF15 DCTN1 DCTN2 DCUN1D4 DCXR DDAH2 DDB2 DDIT3 DDX11 DDX17 DDX23 DDX24 DDX27 DDX39A DDX39B DDX3X DDX3Y DDX41 DDX46 DDX47 DDX5 DDX52 DDX55 DECR2 DEDD DEF8 DENND1C DENND2D DENND4B DENND5A DENND6B DERL2 DERL3 DET1 DGAT1 DGCR2 DGCR8 DGKA DGKZ DHPS DHRS1 DHRS12 DHRS4L2 DHX37 DHX38 DHX57 DHX8 DHX9 DKC1 DLG1 DMAP1 DNAJA3 DNAJB12 DNAJB2 DNAJC11 DNAJC2 DNAJC4 DNASE1 DNHD1 DNMT1 DOCK2 DOCK8 DPF2 DPH1 DPH7 DPM2 DPP3 DPP7 DPP9 DPY19L3 DRAP1 DRC12 DRC4 DRG2 DUS1L DUS3L DVL1 DVL2 DVL3 DXO DYNC1H1 DYNC1I2 DYNC1LI1 DYNLL1 DZIP3 E2F4 E4F1 ECH1 ECHDC2 ECI2 ECM1 ECSIT EDC4 EED EEF1A1 EEF1D EEF2KMT EFTUD2 EGLN2 EGR2 EIF1 EIF2A EIF2B4 EIF2B5 EIF3B EIF3D EIF3G EIF3M EIF4A1 EIF4A2 EIF4G1 EIF4G2 EIF5 EIF5A EIF6 ELAC2 ELMO2 ELMOD3 ELOB ELOVL1 ELP5 EMD EMG1 EML2 EML3 ENDOV ENO2 ENOSF1 EOGT EPB41L2 EPB41L3 EPC1 EPHA1 EPS8 EPSTI1 ERCC3 ERICH1 ERLIN1 ERLIN2 ESPL1 ESYT1 ETHE1 EWSR1 EXOC3 EXOC7 EXOSC2 EXOSC8 EXOSC9 EZH2 F11R F12 FADS3 FAF2 FAH FAHD2A FAM133B FAM219B FAM3A FAM50A FAM76B FAN1 FARSA FASTK FASTKD4 FBL FBXL6 FBXO7 FBXO9 FBXW5 FCAR FCER2 FCGR2B FCGRT FCHSD1 FCSK FDX2 FES FGD3 FGFR1 FHIP2B FIBP FKBP2 FLAD1 FLII FLNA FLNB FLOT1 FMNL1 FN1 FOLR3 FSAF1 FTH1 FTSJ1 FTSJ3 FURIN FUS FXR1 FXYD1 FXYD5 FXYD6 FZR1 G6PC3 GABARAPL1 GADD45B GAK GALE GALK1 GALT GAPDH GBA1 GBA2 GBGT1 GBP1 GBP2 GBP3 GBP5 GCA GCDH GCH1 GDI2 GET4 GFUS GGA2 GGA3 GGH GGT1 GIT1 GLG1 GLYCTK GLYR1 GMFG GMIP GMPPA GMPPB GMPR2 GNAS GNB2 GNL3 GNLY GNPTG GON4L GORASP1 GPAA1 GPAT3 GPAT4 GPATCH2L GPATCH4 GPD2 GPS1 GPS2 GRINA GRK2 GRN GRSF1 GSAP GSDMD GSS GSTK1 GSTP1 GSTZ1 GTF2F1 GTF2H2 GTF2H2C GTF2H4 GTF3C1 GTF3C2 GTPBP2 GTPBP4 GUK1 H2AZ1 H3-3B HAAO HACL2 HADH HADHA HARS1 HARS2 HAT1 HAUS5 HAUS7 HAX1 HCFC1R1 HDAC1 HDAC10 HDAC3 HDAC6 HDAC7 HDAC8 HDLBP HECTD3 HEMK1 HERPUD1 HEXA HEXD HGS HIRIP3 HK1 HLA-A HLA-B HLA-C HLA-DMA HLA-DQB1 HLA-F HMBS HMG20B HMGA1 HMGN1 HMGN2 HMGXB3 HNRNPA1 HNRNPC HNRNPH1 HNRNPH3 HNRNPL HNRNPLL HNRNPM HNRNPU HOOK2 HPS4 HRAS HSD17B4 HSDL1 HSF1 HSH2D HSP90B1 HSPA8 HSPA9 HSPE1 HSPH1 HTRA2 HTT HYOU1 IARS1 IBTK ICAM3 ICOSLG IDH3A IDH3B IDI1 IFFO1 IFI30 IFI44 IFRD2 IFT122 IFT43 IFT88 IGF2R IKBKB IL12A IL18BP IL1B IL2RG IL31RA IL32 ILF2 ILF3 ILK ILKAP IMP4 IMPDH2 ING4 INO80E INPPL1 INTS11 INTS3 INTS6 INTS6L INTS8 INVS IPO4 IRAG2 IRF3 IRF5 IRF7 IRF9 ISCU ITFG2 ITGA2B ITGA5 ITGAD ITGAX ITGB1BP1 ITIH4 ITPRID2 ITSN2 IZUMO4 JAK1 JAML JMJD8 JTB KANK1 KANSL2 KAT6B KATNB1 KATNBL1 KCNAB2 KCNN4 KCTD7 KDM2B KDM3A KDM5B KDM5C KDM5D KHDC4 KIF22 KIZ KLF6 KLHDC2 KLHDC4 KLHL21 KLHL6 KLRD1 KLRK1 KMT2E KMT5C KRI1 KRIT1 KRT8 KRTCAP2 KTN1 L3MBTL1 L3MBTL2 LAIR1 LAMB2 LAMP1 LAT LCK LCN2 LDAH LDHD LDLRAP1 LEMD3 LFNG LGALS1 LGALS9 LIG3 LILRA1 LILRB1 LILRB2 LILRB3 LILRB5 LIMD2 LIME1 LIMS2 LIN37 LLGL1 LMBR1L LMF2 LMLN LMNA LONP1 LPCAT3 LPCAT4 LRCH4 LRP1 LRP8 LRRC41 LRRC46 LSM7 LSS LST1 LTA4H LTBR LUC7L LYPLA2 LZTFL1 LZTR1 MAD2L2 MAEA MAF1 MAGED2 MAGIX MAGOHB MAN2A2 MAN2B1 MAN2C1 MANBA MAP2K2 MAP2K7 MAP3K1 MAP3K14 MAP3K7 MAP4K1 MAP4K2 MAPK8IP3 MAPKBP1 MARCHF6 MARF1 MAST2 MAT2A MAT2B MATR3 MAU2 MBD1 MBD6 MBNL2 MBP MCM3AP MCM7 MCM9 MCOLN1 MCRIP1 MCRIP2 MCRS1 MDP1 MECR MED1 MED12 MED13L MED15 MED17 MED23 MED25 MED8 MEI1 MEN1 METTL17 METTL22 METTL23 METTL25B METTL2B METTL3 MFF MFSD2A MFSD2B MFSD8 MGAT4B MIB2 MICAL1 MICALL2 MICU2 MIF4GD MIIP MINK1 MITD1 MKNK2 MKRN1 MLF2 MLKL MLST8 MLX MLXIP MMAB MMP19 MMS19 MOB2 MOCS2 MOGS MOK MORF4L1 MOSPD3 MOV10 MPDU1 MPHOSPH8 MPPE1 MPV17 MRNIP MROH1 MRPL2 MRPL20 MRPL28 MRPL4 MRPL52 MRPL55 MRPS18A MRPS22 MRPS24 MRRF MSH5 MSL1 MSL3 MSRB1 MSTO1 MT1E MT1H MT2A MTA1 MTA2 MTCH1 MTF2 MTG1 MTHFD1 MTHFR MTMR11 MTO1 MTX1 MUS81 MUTYH MVD MYBBP1A MYD88 MYEOV MYL6 MYL6B MYO15B MYO18A MYO1F MYO1G MYO7A MYO7B MYO9B MYSM1 NAA10 NAA25 NAA40 NAALADL1 NACA NADSYN1 NAGK NAGPA NAPA NAPRT NARF NARS1 NAT9 NBPF12 NBPF14 NBPF26 NBPF9 NCAPG2 NCAPH2 NCF1 NCF4 NCK1 NCKIPSD NCLN NCOR2 NDEL1 NDUFA10 NDUFAF7 NDUFB10 NDUFS2 NDUFS3 NDUFS7 NDUFV1 NECAP1 NECAP2 NEDD1 NEIL1 NEK8 NEK9 NELFCD NELFE NEMF NEURL4 NF1 NFE2L1 NFKB2 NFKBIA NFKBID NGDN NGLY1 NICN1 NIP7 NISCH NIT1 NIT2 NKG7 NKIRAS2 NKTR NLRC5 NME3 NME4 NMRK1 NNT NOL11 NOL8 NONO NOP16 NOP2 NOP53 NOP56 NOSIP NPC1 NPEPL1 NPEPPS NPHP3 NPHP4 NPIPB4 NPR2 NPRL2 NR1H2 NR1H3 NR2C1 NR2C2 NR2C2AP NR3C1 NR4A2 NSD1 NSMAF NSMCE1 NSUN5 NT5C NT5DC2 NUBP2 NUCB1 NUCLEOLIN NUDT17 NUDT5 NUDT8 NUMA1 NUP160 NUP54 NUP62 NUP85 NUP88 NXF1 OAZ1 OAZ2 OCEL1 OGFOD2 OGG1 OGT ORC2 ORMDL1 OS9 OSBPL2 OSGEP OST4 OTUB1 OTUD5 OXA1L OXSM P2RX1 P2RX4 P2RX7 P3H1 P4HTM PA2G4 PABPC1 PABPC4 PADI2 PAF1 PAN2 PAPOLG PARP1 PARP10 PARP9 PAXX PCBP2 PCCB PCK2 PCSK7 PCYT1A PCYT2 PDCD2L PDCD6 PDE1B PDE4A PDE4DIP PDGFC PDHB PDPR PDXDC1 PDZD11 PER1 PER3 PFAS PFDN5 PFKL PFKM PGAP1 PGAP3 PGGHG PHAF1 PHB2 PHC1 PHF1 PHF19 PHF21A PHGDH PHIP PHKG2 PHLDB1 PHPT1 PI4KA PIAS3 PICK1 PIDD1 PIGA PIGH PIGO PIGQ PIGS PIGT PIH1D1 PIK3R5 PILRB PIN1 PINK1 PIP4K2C PIP4P1 PIP5KL1 PISD PITPNM1 PITRM1 PKD2 PKN1 PLA2G4B PLAGL1 PLCD1 PLD2 PLD3 PLEKHA1 PLEKHG3 PLEKHG4 PLEKHJ1 PLEKHM2 PLEKHN1 PLK2 PLK3 PLOD3 PLPBP PLPP5 PLSCR1 PLSCR3 PLXNB2 PML PMM1 PMM2 PMPCA PNISR PNKP PNP PNPLA2 PNPLA6 PNPLA7 PNPO PNPT1 POFUT2 POGZ POLD1 POLE3 POLG POLK POLL POLM POLR1C POLR2E POLR2G POLR2I POLR3C POLR3GL POMT1 POMT2 POMZP3 POP5 POR PORCN PPFIBP2 PPIA PPIE PPIL2 PPM1F PPM1M PPME1 PPOX PPP1CA PPP1R12C PPP1R16A PPP1R35 PPP1R8 PPP2R1B PPP2R2D PPP4C PPP5C PPT1 PQBP1 PRAM1 PREB PREX1 PRG2 PRKAG1 PRKAG2 PRKCSH PRMT2 PRMT5 PRP4K PRPF31 PRPF39 PRR14 PRRC2A PSD4 PSMA1 PSMA4 PSMB10 PSMB4 PSMB8 PSMB9 PSMC3IP PSMC4 PSMC5 PSMD10 PSMD11 PSMD12 PSMD13 PSMD2 PSMD4 PSMD8 PSME1 PSME2 PTBP1 PTCD3 PTGES2 PTMA PTPN18 PTPN6 PTPRO PTTG1 PWWP3A PXN QKI QRICH1 QTRT1 R3HCC1 RAB24 RAB34 RAB37 RAB3IP RAB4B RAB7B RABEPK RABGGTA RABGGTB RABL6 RACK1 RAD23A RAD50 RAD51D RAD52 RAD54L2 RAD9A RALGDS RAN RANBP1 RANBP3 RANGRF RAPGEF3 RASAL1 RASAL3 RASGRP2 RASGRP4 RASSF4 RASSF7 RAVER1 RBBP7 RBCK1 RBM25 RBM3 RBM39 RBM41 RBM45 RBM5 RBM6 RBM8A RBMX RC3H2 RCHY1 REC8 RELA RELB RELL2 RELT RENBP REPS1 RETREG2 REV1 REX1BD RFC5 RGL2 RGP1 RGS1 RGS12 RGS2 RHBDF2 RHOC RHOT2 RIOK1 RIOK3 RIPOR1 RMC1 RMND5B RMP64 RNASEH2A RNASEH2B RNASEH2C RNASEK RND1 RNF103 RNF123 RNF126 RNF167 RNF19A RNF213 RNF214 RNF220 RNF40 RNH1 RNPC3 RNPEPL1 ROMO1 RPAIN RPAP1 RPGR RPL10 RPL10A RPL11 RPL13 RPL13A RPL14 RPL15 RPL17 RPL18 RPL18A RPL19 RPL23 RPL27 RPL28 RPL3 RPL30 RPL31 RPL37A RPL38 RPL4 RPL7A RPL8 RPL9 RPLP0 RPLP1 RPP21 RPP30 RPRD1A RPS10 RPS11 RPS13 RPS15 RPS15A RPS16 RPS17 RPS18 RPS2 RPS20 RPS23 RPS24 RPS26 RPS27 RPS27A RPS27L RPS28 RPS3 RPS4X RPS6KB1 RPS6KB2 RPS7 RPS9 RRAS RREB1 RRP12 RRP8 RSRC2 RSRP1 RTF2 RTTN RUSC1 RUVBL2 RWDD2B S100A13 SAFB SAMD4A SAMD9L SAMHD1 SAMSN1 SAP30BP SART1 SASS6 SAT2 SBF1 SCAMP2 SCARB2 SCARF1 SCNN1D SCYL1 SEC13 SEC14L1 SEC14L2 SEC23A SEC23B SEC24C SEC31B SELENOM SELENOS SEPTIN7 SERAC1 SETD4 SETD5 SETD6 SETMAR SF3B1 SFI1 SFT2D1 SGK1 SGSM2 SGSM3 SH3BP2 SH3TC1 SHFL SHISA5 SHKBP1 SHMT2 SHPRH SIDT2 SIGLEC10 SIGMAR1 SIPA1L1 SIRPB2 SIRT2 SIRT6 SIRT7 SKIC2 SKIL SLAIN2 SLC10A3 SLC11A1 SLC12A4 SLC16A3 SLC17A9 SLC20A1 SLC25A1 SLC25A11 SLC25A3 SLC25A37 SLC25A39 SLC26A6 SLC29A1 SLC2A3 SLC2A6 SLC33A1 SLC33A2 SLC35A5 SLC35B1 SLC35H1 SLC38A7 SLC39A9 SLC3A2 SLC41A3 SLC43A2 SLC44A1 SLC44A2 SLC4A1 SLC4A2 SLC52A2 SLC5A6 SLC75A1 SLC9A6 SLU7 SMARCB1 SMARCC2 SMARCD3 SMARCE1 SMOX SMPD4 SMTN SMYD2 SNAP23 SNRNP25 SNRNP48 SNRPA1 SNRPE SNX15 SNX16 SNX17 SNX27 SOD2 SPACA6 SPAG4 SPAG5 SPAG7 SPATA20 SPATA7 SPECC1L SPG7 SPHK1 SPINT2 SPP1 SPRYD3 SPSB3 SPTAN1 SRA1 SREK1 SRP14 SRRM1 SRRM2 SRSF1 SRSF4 SRSF5 SRSF7 SSB SSBP4 SSH3 SSR2 SSR4 SSRP1 ST3GAL1 ST3GAL5 STAB1 STARD10 STARD3 STARD3NL STARD5 STAT2 STAT5B STAT6 STIL STING1 STK11 STK16 STK40 STOML2 STRADA STRIP1 STRN4 STUB1 STX10 STX16 STX18 STX4 STXBP2 SUGP2 SULF2 SUN1 SUN2 SUPT6H SUPT7L SYMPK SYNE1 SYNE3 SYTL3 SYVN1 SZT2 TAB3 TACO1 TAF1C TAF1D TAF6 TAMM41 TAP1 TAPBPL TARDBP TATDN1 TBC1D10A TBC1D20 TBC1D25 TBCA TBCE TBK1 TBL3 TCAIM TCEAL4 TCF25 TCF3 TCF4 TCIRG1 TCOF1 TDG TECR TEFM TEPSIN TERF2 TFEC TFPI TGFBI TGOLN2 THADA THAP7 THBS1 THEMIS2 THOC1 THOC5 THOC6 THOP1 TIAL1 TIMCC TIMM10B TIMM17B TIMM21 TINF2 TJAP1 TJP2 TKFC TKT TMC6 TMC8 TMED9 TMEM106A TMEM107 TMEM120A TMEM138 TMEM141 TMEM147 TMEM150A TMEM161A TMEM168 TMEM175 TMEM176A TMEM185A TMEM191C TMEM205 TMEM208 TMEM218 TMEM222 TMEM234 TMEM259 TMEM33 TMEM41B TMEM79 TMEM80 TMEM94 TMSB4X TMTC4 TMUB2 TMX2 TNFAIP2 TNFAIP3 TNFRSF10B TNFRSF14 TNFRSF25 TNFRSF4 TNRC6A TNS1 TNS2 TNS3 TOM1 TOP3B TOX4 TPCN1 TPM1 TPM3 TPM4 TPP1 TPP2 TPR TRA2A TRABD TRAF3IP3 TRAPPC11 TRAPPC2L TRAPPC4 TRAPPC6B TREX1 TRIM21 TRIM22 TRIM27 TRIM28 TRIM33 TRIM66 TRIM69 TRIP10 TRIP6 TRMT1 TRMT112 TRMT13 TRMT2B TRMT6 TRNAU1AP TRPM7 TRPT1 TSC1 TSC2 TSEN2 TSEN34 TSFM TSLIG2 TSPAN17 TSPAN31 TSPAN32 TSPAN4 TSPYL2 TSTD1 TTC14 TTC3 TTC31 TTC8 TTLL3 TUBA1A TUBA1B TUBB6 TUBGCP4 TUBGCP6 TXNDC12 TXNIP TXNRD2 TYMP TYROBP U2AF1 U2AF1L4 UAP1L1 UBA5 UBA52 UBE2D3 UBE2Q1 UBE2V1 UBE3A UBL5 UBQLN1 UBR1 UBXN1 UBXN11 UBXN4 UBXN6 UCK1 UCKL1 UFD1 UGP2 UHMK1 ULK2 ULK3 UNC119 UNC13D UNC45A UNC50 UPF1 UQCRC1 URM1 UROD USB1 USE1 USF2 USP11 USP14 USP15 USP16 USP21 USP34 USP39 USP42 USP5 VAMP1 VARS1 VCP VDAC2 VILL VIM VMA12 VNN2 VPS13D VPS16 VPS26C VPS28 VPS33B VPS37A VPS39 VPS51 VPS52 VWA5A VWA7 WAC WBP1 WDFY4 WDR11 WDR12 WDR13 WDR19 WDR24 WDR45 WDR46 WDR55 WDR6 WDR70 WDR73 WDR74 WDR83 WDR90 WHR1 WRAP53 WWP2 XAB2 XBP1 XPNPEP1 XPO1 XPOT XRCC1 YBX3 YDJC YIF1A YIF1B YIPF3 YJU2B YWHAB ZBTB17 ZBTB21 ZC3H11A ZC3H14 ZC3H18 ZCCHC8 ZDHHC12 ZDHHC13 ZDHHC5 ZFAND1 ZFAND2B ZFC3H1 ZFP69B ZFPL1 ZFYVE19 ZFYVE26 ZG16B ZGPAT ZKSCAN1 ZMIZ2 ZMYM2 ZMYM5 ZNF12 ZNF160 ZNF181 ZNF226 ZNF232 ZNF248 ZNF266 ZNF276 ZNF3 ZNF317 ZNF333 ZNF34 ZNF383 ZNF385A ZNF419 ZNF438 ZNF446 ZNF506 ZNF517 ZNF577 ZNF593 ZNF598 ZNF649 ZNF655 ZNF692 ZNF7 ZNF76 ZNF789 ZNG1A ZNG1F ZSCAN21 ZSCAN25 ZSWIM7 ZSWIM8 ZYX
Column: 41375_2024_2249_MOESM4_ESM.xlsx-Table_S6_VI_RI_rMATS_JCEC-Unnamed_2

Paper: PMC11147767 (part 3 of 4)
